Paper: PMC4790111 (part 2 of 2)
Gene lists read by software from the paper's tables and supplementary files (Rummagene). Names were converted to human gene symbols, whatever the organism studied; row order is not kept.

Column: NIHMS761377-supplement-2.xlsx-Genesets_Danis_et_al1_16-BILD_HRAS_ONCOGENIC_SIGNATURE
Caption: compared to 660 peaks (corresponding to 259 genes) in the Ezh2D/D Cdkn2a−/− NRASQ61K cells (**Table S1**)
Genes (250): CD55, ADAMTS5, ITPRIP, TUBA4A, PPBP, ATP2B1, MTPAP, MAST4, VANGL2, MTCL1, C6orf141, HK2, SFN, FGFBP1, BMP2, TOB1, FERMT1, GJB3, KDM7A, PHLDA1, CXCL5, EPHA2, SEMA4B, KMT2C, MFSD2A, SLC6A15, BCL6, MDH1, AHNAK2, MFAP2, TOP1, CXCL1, ADAMTS15, IER2, H2AC6, PHACTR4, CXCL3, IL11, HOXC6, SERPINB1, CD274, EGR1, SLC25A37, ADAM8, SESN2, ELOVL7, ULBP2, KLF5, CLCF1, IL1A, HNRNPH1, MAP7D1, FAM110C, TTC8, MYDGF, PPP1R15A, CSNK1E, EREG, DLST, IRX2, GJB5, SERPINB2, PVR, DNAJC6, TNRC6A, ZNF862, FLNB, TRIM22, ARHGEF9, SRRM2, SEMA4C, IL13RA2, SOCS1, HRAS, FOXQ1, TNS4, PNPLA8, UPP1, CXCL8, RRP9, ABCA1, PIK3CD, PDGFA, PRNP, ANGPTL4, LHFPL2, UAP1, DUSP6, EHD1, COL27A1, VEGFA, SPRY4, PNLIPRP3, KLF6, LYN, SKP2, NDRG1, RUNX1, EPHA4, TOR1AIP1, NOLC1, SDC1, FBXO9, PTPRE, ITGA2, TGFA, TNFRSF10B, CYP1B1, NAMPT, GTPBP2, GK, ARHGAP27, KANK4, TFPI2, C2CD5, SDC4, JUNB, NFKBIZ, TPM1, IER3, MID1, GRHL2, CASP2, RAPH1, KCNK1, MXD1, LRAT, TGFB2, H1-4, LRRC8C, STX1A, FOSL1, CCNA1, MYD88, SERPINB5, PHLDA2, IL1B, PTX3, TIMP1, SLC2A3, MRGPRX3, TNFRSF10A, HMGN3, PLAUR, SMTN, DENND2C, ADRB2, B3GNT5, PALMD, B4GALT1, TNFRSF12A, PI3, SREK1IP1, TRIB1, GLTP, EFNB1, DDX17, CYP27B1, ARHGAP25, KCNN4, ARG2, ODC1, MMP14, FN1, GDF15, OXSR1, TIA1, FLRT3, LRRFIP1, G0S2, SERPINB3, SH2D5, MALL, CALU, LATS1, DENND2B, SYNE3, PNMA2, CDCP1, TENT5B, ACOT7, LGALS8, MAP1LC3B, CCL20, NAV3, ZFP36, MCL1, LIF, PLXNA2, GLCCI1, NFIB, BMAL2, DLL1, HBEGF, GAS1, CXCL2, DUSP1, FGFR2, MTUS1, HPSE, TBX3, LRIG3, ZNF273, ITPR3, ZNF827, TMTC3, CALM2, AKAP12, ZNF608, CSNK1D, DUSP4, MBOAT2, S100A6, CHST11, MED25, CYREN, NIPAL1, PPIF, TMEM45B, SLC9A1, LRP8, INPP1, TSC22D1, TCF7L2, SLC20A1, PIM1, TNRC6B, LDLR, LAMA3, SACK1A, SLC16A3, SAMD8, PTGS2, RNF152, PIAS1, CYP2R1, PTHLH, ELK3, KDM6B, ZKSCAN8, ZBED2, TMEM154, LPAR2, FOS, CCNL1, MBNL2, COL12A1, NT5E, CASP1, DUSP5

Column: NIHMS761377-supplement-2.xlsx-Genesets_Danis_et_al1_16-KRAS_600_UP_V1_UP
Caption: compared to 660 peaks (corresponding to 259 genes) in the Ezh2D/D Cdkn2a−/− NRASQ61K cells (**Table S1**)
Genes (270): CHGB, ADAM8, APOBEC3G, TAGLN3, LDB3, PFKFB1, SYNE3, KCNJ8, CCR6, SPP1, CFAP69, DEFA5, RCAN2, PELI2, PLA2G4C, CD1A, AMBP, SPRY2, ETV4, NAP1L2, ZP4, IL13RA2, NTRK3, CHRNA3, CXCR4, MMP10, TMEM158, FNDC8, MMP9, GPR18, TNFSF15, CRISP1, AURKC, CLUL1, KIF5A, CHGA, H2BC3, BEX1, CCNJL, CYP27B1, GABRA3, ZDHHC11, ITGB2, EXOC6B, CTNNA2, CD80, SATB1, NAV3, OR2B6, ZNF529, HBEGF, SIGLEC15, HTR7, PRL, GPR4, SYT1, SCG3, ADAM19, CMKLR1, BMP7, FGF9, CEND1, HAS2, DEFB4A, EN2, OR2C1, MOBP, ANK3, ATP1A2, TMEM156, PCP4, STX1A, TLR4, KCNJ13, ADGRA2, LAG3, ANGPTL4, SNAP25, A2M, ALDH8A1, KCNA5, DIRAS2, CSF2RA, KCNK7, NME5, ATXN3L, NMNAT2, SLC6A15, SCN1B, TPH1, MMD, SCN2A, RUBCNL, HEY1, PIWIL1, ADCYAP1R1, CGA, MKRN3, MAGEH1, CLSTN2, ITGA2, TAAR5, ETV1, COL26A1, ZEB1, SH2D2A, TFDP3, KCNK3, BUD31, SLC25A31, IL1R2, FLT4, RELN, GRM1, GRIN2A, KIF5C, LMO3, NRP1, NOL4, LPXN, NRCAM, KCNAB3, APOD, ACOX2, ITPKA, GPR37, CALB1, CXCL3, UGT8, PEG3, LILRA6, MSMB, PNMA2, ERC2, LRCH1, EFCAB6, CSN2, FABP3, GLDC, MMP11, SORL1, IFNA8, GLRX, SEMA3A, PTX3, MAP4K1, SNAP91, MMP17, H2BC17, PPBP, SPINK1, DLGAP2, RDH5, TOX3, GNG11, PLAU, LIMCH1, TAPT1, CFHR2, DHRS9, PLPPR1, KIT, IGF2, HPN, USH1C, DYNC1I1, ETV5, SLCO5A1, CPA2, VEGFC, ANPEP, FMNL2, KCNH2, PCDH9, ST3GAL6, KCNC1, GPR19, IL36A, PRG3, ASTN1, PRDM14, PLAT, NALF2, HSD11B1, NR4A3, LAPTM5, EVI2A, FEZF2, TRIM45, FAM174B, MTMR8, TGM2, RRAGD, PTGS2, TERT, MLXIPL, DDX6, DNAJA4, PCDH8, WNT7A, RTN1, MAGEA11, IL33R, MAPK10, KCNK10, CEACAM3, SLIT1, SCG5, TLR8, SLCO4A1, ANKRD34C, DNMBP, FOXG1, ST18, TRIB2, HS3ST3B1, CDK5R1, ARL4C, GFI1, PLEKHS1, DCBLD2, ITGBL1, G0S2, RETN, ARHGAP24, RBP4, RNASE1, CSF3, PDE2A, TFPI, TRIM36, GBA3, GALR2, SOX9, DNM3, CDHR2, CTNND2, MMP1, GABRA1, ALPI, GFAP, ZNF528, ATP4A, INHBA, REEP2, KIAA1549L, DUSP6, SMPX, DUSP4, ETV2, NTM, MCF2, CEACAM1, ANO1, EMP1, CXCL5, CEL, DBH, DOCK4, MGAT4A, PLA2G3, TSPY1, TRIM2, LGALS14, C1QTNF1, STC1, ASIC4, ESM1, MYF6, TBX3

Column: NIHMS761377-supplement-2.xlsx-Genesets_Danis_et_al1_16-HoxA9_Verhaak
Caption: compared to 660 peaks (corresponding to 259 genes) in the Ezh2D/D Cdkn2a−/− NRASQ61K cells (**Table S1**)
Genes (95): BEX3, WDR91, PRKAR2B, HOXA3, HOXB2, SFXN3, CCL23, PCBD1, HOXA11, DNAJC10, P4HA1, HOXA4, SYTL4, HOXB7, HNMT, TMEM14A, PBX3, PDLIM2, ERMP1, HNRNPLL, HOXB4, HOXA10, TSPAN32, CAT, ATP8B4, MACROH2A2, NKX2-3, MAP3K5, DPP7, IRX3, CPNE8, ADGRE1, SPATA20, SNX10, ZNF503, DEXI, PRDM16, TMEM65, MEIS1, HOXA5, MGST2, HOXB3, HOXB5, MPP7, CAVIN2, MAP7, RMND5B, TCEAL9, UGGT2, PIGU, IFT80, TMEM38B, PPFIBP1, RTN2, AK2, NDFIP1, IDE, HSD17B4, RAB27B, TMEM144, CCDC6, TNS3, LPCAT3, SLC40A1, HOXB6, ETFDH, HOXB9, OCLN, HOXA6, PDE4DIP, COL4A5, IQCE, FNBP1, PLA2G4A, PPA1, NRG4, DNAJC1, ZCCHC2, HIP1, PDGFD, SPINK2, ABHD2, SSX2IP, C1RL, TMT1B, F12, GAS2L3, HOXA9, PRICKLE1, RASGRP3, NIPAL2, SCHIP1, SMC4, PHKA2, CAPN7

Column: NIHMS761377-supplement-2.xlsx-Genesets_Danis_et_al1_16-HoxA9_Zhang
Caption: compared to 660 peaks (corresponding to 259 genes) in the Ezh2D/D Cdkn2a−/− NRASQ61K cells (**Table S1**)
Genes (66): HOXA3, IGLL1, HOXA5, FAT3, MME, MAGEF1, FNBP1, TNFSF4, MYL5, IGF2BP2, CYB5A, GFRA1, CFAP263, TRAF3IP2, HHAT, NIPAL2, PLCB4, PROCA1, GDF11, DARS1, LRRC27, HOXA10, SLC25A36, CHRDL1, VPREB1, DNAJC1, FTO, DST, CLDN5, KAZN, HOXA9, QPRT, ATP9A, HOXA6, ZNF503, RBBP9, LRP11, HOXA4, ARRDC4, L3MBTL1, EMID1, HOXA2, MEIS1, NBPF8, ZNF660, MSRB3, EFCC1, PDGFD, MPZL2, PPARG, PLXND1, RTKN, PBLD, AMH, CLVS2, DYRK3, MAPK8, RLN1, DRC4, HOXA7, HOXA1, ZNF621, TSSK3, HOXA11, TTLL6, BAALC

Column: NIHMS761377-supplement-2.xlsx-Genesets_Danis_et_al1_16-DN1vsDN2_DN3_up
Caption: compared to 660 peaks (corresponding to 259 genes) in the Ezh2D/D Cdkn2a−/− NRASQ61K cells (**Table S1**)
Genes (395): TNFSF14, GIMAP6, CCND1, ADGRL4, P2RY14, SAMHD1, COQ8A, GEM, GRAMD2B, IL18RAP, FHOD3, HNF4A, PER3, ZNF467, TAL1, TMBIM1, HDC, IL10RB, IER2, LACTB, TEP1, LATS2, PARP3, STX3, RHOB, CD47, RSAD2, NFKBIZ, ABCC1, RNH1, MAP3K8, SOCS5, RBM39, PCK2, GGT5, SH3D19, IL1R1, SPECC1, TJP1, LIMS1, BCL9L, SCPEP1, CD163, LRP1, RASA2, IER5, CENATAC, PTER, LRRK1, BEX1, SERPINF1, SLCO3A1, ALCAM, KIF17, AKAP9, PTGIR, HDAC5, UBL3, THSD1, PRTN3, PLVAP, S100A6, KMO, FGD4, TSPAN4, RAB31, TMPRSS3, KLF4, TSPAN32, IFI44, MYO7A, SORL1, BNIP3, LBP, STX2, SMAD7, GKAP1, CDK17, SPAG1, ATF3, ATP13A2, PTPRE, DHX58, CD7, CLNK, HSPA1B, MYLIP, PTGER3, OGFRL1, FOS, ECI1, TSC22D1, FGL2, LPIN1, CA3, HOXA9, ICA1, LDLRAP1, CA2, GAB1, DNAJC1, DAPP1, ICAM1, ARHGAP17, COL9A3, PLA2G4A, SCAF8, CD33, DNAJB4, DDX4, CD34, PTGER2, ITGA9, ZFHX3, SLC35F5, PLCG2, RRAS, LY6S, NLGN2, SNX9, ZFP36, DENND5A, NOL7, TMEM98, HSPA1A, SGMS1, AR, RGS1, NR2F6, FOSB, ANXA3, DNASE2, AHNAK, UNC93B1, FCER1G, GRIA3, POLL, HOXA5, BCL11A, EGR1, CRYZL1, MMP2, EVL, WWC2, BCL6, CSF1R, TGM2, SPSB4, KCTD12, HCK, ARHGAP35, FADS3, HP, PLXNC1, ARHGAP6, DEPTOR, BEX4, PAFAH2, FRMD4B, NRARP, SERINC1, UBE2E2, CD52, CD74, CSAD, ST6GAL1, MGST1, AMPD3, AQP9, PLEKHA1, CCL5, ITGB7, BCL3, VCAM1, PDGFRB, IFITM3, KLF7, GFI1B, MYCN, KLRD1, CD37, EBI3, CCR2, ANKRD6, PLS3, ANXA6, MS4A3, CTR9, ARAP3, PRKCE, CHN2, ITSN1, LMO2, KIT, ARHGEF3, ABCA1, ORAI1, ANXA1, ZBTB20, PLEC, KLF2, APOBR, CREM, FZD6, SASH1, SPRY2, ENG, CD81, DLGAP4, GOLM1, RAP2A, ABHD14B, GALM, GSTM5, TLR2, ANXA4, CASP1, HSD3B7, ANKHD1, EEA1, CEACAM1, RUFY1, VNN1, EGFL7, MICAL1, CALCRL, ARHGEF10, ITGAX, CABLES2, SELENBP1, GCNT2, PROCR, PRMT2, NCF1, TRIO, NFKBIA, VPS37C, CD9, GATM, PLEK, DKKL1, TYROBP, CTBP2, GADD45A, ABCA7, GATA2, ZEB2, DYM, OAS2, GGTA1, CERS4, CKAP4, DUSP6, S100A4, RGS18, TCF7L2, HSPB1, RBPMS, LSP1, WDR81, USP2, CBARP, TGFBI, DCUN1D1, IL4R, CAMK1D, FFAR2, ABCA3, PPP3CA, PLXNB2, MYADM, TDRD7, RPS6KA1, RUNX2, MYLK, DYRK3, NAGA, NCF4, GPRC5B, FUT7, TPST2, TBC1D24, SLC16A7, SKAP2, LPCAT1, CD44, CTSS, HRH2, RGS2, ABCB10, ABHD4, TOB1, FGD2, FCGR3A, ADAMTS10, IFT81, SIRT3, SELENOP, WDFY1, FASLG, APBB2, ST3GAL2, TGFBR2, IER3, ZCCHC18, CTSG, TNFAIP2, IL18, IL17RE, CD72, OSBPL1A, MYO1F, TTPA, GADD45B, PRDM5, TRIM26, MEIS1, B3GNT5, WDFY2, EIF2AK4, MPO, IL18R1, IQGAP2, CD300A, SIRPA, TLR4, GRAMD1A, RAI14, TLR7, ROBO1, KMT2C, SELENON, XPC, GCSAM, NAAA, RNF149, SHISA2, ELANE, FOXP1, PLA2G15, HMGA2, FLT3, IL15, SMPDL3A, GLIPR1, FBXO32, ABHD14A, LITAF, IRF5, ARRB1, GLIS2, LTBP3, FES, CTDSPL, RCN1, SLC50A1, TCEAL1, SPI1, PAQR7, RCN3, RHOQ, IRF8, ATF6, IL31RA, ASAH1, RERE, CLEC4E, PDE2A, ZC3H12C, PKIB, PANK1, NR4A1, FKBP7, AMOT, GSTM1, ENDOD1, ST14, RNASE4, DUSP1, ZNRF1, CLCF1, FCRL1, JUN, CD86, PARP8, MEF2C, IFIT1, IRF6, ZYX, CXCL2, ARID5B, DOCK7, UBR2, IGDCC4, TNS1

Column: NIHMS761377-supplement-2.xlsx-Genesets_Danis_et_al1_16-KEGG_CYTOKINE_CYTOKINE_RECEPTOR_INTERACTION
Caption: compared to 660 peaks (corresponding to 259 genes) in the Ezh2D/D Cdkn2a−/− NRASQ61K cells (**Table S1**)
Genes (265): CCR5, IL4, IL21, TNFSF13B, CSF1, LEPR, CXCL5, IFNA17, IFNGR2, CCL15, IL12A, FLT4, IL20RA, IL13RA1, TNFRSF13B, VEGFC, IL1A, IL11RA, CSF2, CXCR5, TNFRSF10B, CCR2, CCL24, CXCL3, ACVRL1, INHBE, IL3, IL18R1, TPO, IL9, GH1, ACVR1B, IL17A, IL6, IFNG, CCR3, IL2RA, CCL23, IL9R, OSMR, MET, IL23A, MPL, IL15, TNFSF8, CXCL10, TNFRSF8, IL20, IL25, CCL11, IL1B, LTA, CCL28, EGFR, INHBB, CCL3, IFNA8, TNFSF14, GDF5, BMPR1A, CCR4, IL20RB, EDA, CCR6, FLT3, IL22RA2, TNFRSF13C, TNFRSF10A, RELT, KIT, XCL2, IFNA4, IL1RAP, IFNA7, IFNL3, IL5RA, CCR9, IL4R, IL17B, TNFRSF6B, OSM, IL18RAP, TNFRSF10C, CCL18, IFNK, CCR1, VEGFD, IL21R, PDGFRB, CCL13, IL17RA, CXCL2, EDAR, CTF1, TNFSF11, IFNAR1, PRLR, IFNGR1, CCL25, IL1R1, TNFRSF14, INHBA, TNFSF12, TNFRSF1B, TNF, TNFSF13, CCL3L3, VEGFA, CCR7, CCL4L2, TNFRSF21, CCR10, TNFRSF11B, IFNA1, AMHR2, CXCL13, LEP, IFNLR1, CCL21, ACVR1, IL6R, IL22RA1, LTBR, TNFRSF9, TNFRSF1A, CD40, PDGFB, BMPR2, IL10RA, TNFSF4, CSF1R, TNFRSF12A, CNTFR, TNFSF10, IFNA16, CCL19, LIFR, IFNA13, IFNA2, BMPR1B, EPOR, IL10RB, IL5, XCR1, PLEKHO2, TNFRSF19, TGFB2, IFNA6, CCL20, AMH, CXCL11, TSLP, IL10, IFNL2, CCL8, TNFRSF11A, IL2RG, LTB, CCL2, IL11, IL2RB, CXCL9, XCL1, PF4, FAS, IL12RB1, CXCL1, CCL1, PPBP, TGFBR2, IL7, CXCR2, PF4V1, PRL, CCL22, IFNA14, IL18, TNFRSF18, TNFRSF17, IFNA10, HGF, TNFSF15, CSF2RA, CCL26, EGF, VEGFB, IL23R, GH2, IL6ST, TGFB3, IFNW1, CCL3L1, CCL7, BMP2, CSF2RB, CX3CL1, CXCL8, IFNB1, CCL14, ACVR2B, IL12B, CSF3R, IL1R2, IL13, IL3RA, EPO, CD70, TNFRSF4, CCL4, CRLF2, CNTF, PDGFRA, FLT3LG, CXCL14, IFNL1, CCR8, IL17RB, IL15RA, CXCR6, IFNA21, CLCF1, IFNA5, EDA2R, FLT1, CXCL6, IL19, CXCR1, KDR, CXCL12, IL22, FASLG, ACVR2A, TGFB1, NGFR, TGFBR1, TNFSF18, CCL17, CD40LG, CD27, CCL16, PDGFA, CXCR3, INHBC, CX3CR1, IL2, IL7R, IL24, CCL27, IL12RB2, TNFSF9, TNFRSF10D, CCL4L1, TNFRSF25, CCL5, CSF3, IL26, IFNE, PDGFC, IFNAR2, BMP7, CXCL16, KITLG, LIF, CXCR4, GHR

Column: NIHMS761377-supplement-2.xlsx-Genesets_Danis_et_al1_16-HSC_human_up
Caption: compared to 660 peaks (corresponding to 259 genes) in the Ezh2D/D Cdkn2a−/− NRASQ61K cells (**Table S1**)
Genes (450): SERPING1, ANKRD28, RDX, SMARCA1, FABP5, FLNB, SETBP1, HDGFL3, HLA-DMA, CAVIN1, NBL1, ENO1, DPY19L4, VRK2, FKBP4, PHGDH, IL18, SPRED2, ETS2, ADAM28, ADGRG6, CXCL10, RNF144A, ZNF711, MYB, PDGFC, SMAD1, HBA1, ENPP2, HOXA10, HBA2, RHOBTB1, LOX, ADAM22, LSM2, SPARC, CDKN1C, PIGL, LRRC1, ALAS2, MEST, PXDN, OSBPL1A, RPH3AL, SPAG16, H2BC21, ARHGAP29, FANCL, GPSM2, TCF7L2, PDZD2, LAPTM4B, EFHC2, CTDSPL, SLC2A10, CYB561, SCCPDH, BICD1, COL5A1, GUCY1A1, VAV3, PON2, CHRDL1, CYFIP1, PPM1H, IFI44L, PPFIBP1, MGST2, FKBP9, NET1, CLDN10, LHFPL6, CXCL3, CALCRL, SLC35F2, ALDH5A1, TNS3, NBEA, GALNT7, DEPTOR, SCARB2, TBXA2R, FLT3, JCHAIN, EMP1, TNFRSF21, TSPAN2, TMEFF1, CDK6, SPP1, MRPL16, CTNND1, ELOVL6, MCTP1, CDH2, PDE1A, BLMH, ANKRD6, MEF2C, TIMM8A, POLR3D, ME3, ADGRA3, UCK2, VWA5A, PDGFD, MMRN1, SYNGR1, PIK3R3, SCD, HESX1, TP53I3, PLCB1, H2BC5, STAP1, TSPAN13, MPL, GYPB, NPR3, GATA2, XK, TRIM32, CHRM3, CYTL1, ERMP1, PPP1R26, SH3BGR, TYMS, RBFOX2, EMID1, ZMYM3, DHCR24, NR1H3, TGFBRAP1, FAIM, JAM3, STAC, IL1B, PLAGL1, FSTL1, ALDH7A1, KIF13A, KLHL23, CEP70, HELLS, NEDD4L, TESMIN, MLC1, CDCP1, AREG, BEX1, CD34, PIK3C2B, DST, CD200, FHL2, NPM3, HBD, SPRY2, HMGA2, ACKR3, MPDZ, B4GALT6, LMO2, SELENOP, GNG11, TSPAN6, CSTF2T, SOCS2, CDC42BPA, H2BC12, HMGB3, GNAI1, DSG2, RPRD1A, FBN1, GGH, SMAD5, ATP7B, DACT1, STK32B, PLA2G4A, LDB2, KCNJ16, FXYD6, MECOM, PKD2, PRRG1, SPRY1, FSCN1, CBFA2T3, FAM216A, TFEC, IGF2BP2, UCHL1, MANSC1, ZKSCAN7, TNS1, DUSP14, GRB10, TMCC2, RBPMS, DAPK1, ADPRM, DPYSL3, SEMA6A, RAB38, PLSCR4, RRAGD, DNAJC6, ADGRG1, TIE1, JADE3, HACD1, EREG, ERG, TMEM38B, PROM1, SLC4A1, CDK4, RAB13, CD93, ANGPT1, DOCK1, TMEM45A, SALL2, ARMCX1, COL4A5, F2RL1, MREG, JCAD, NAP1L3, HOXA5, TSPAN3, PHYH, PFN2, PLS3, FZD6, KCTD3, TAL1, STK3, BTBD3, ITGAV, NRIP1, SERPINE2, MRPS18C, DACH1, FGF13, PHACTR1, MYCN, MBOAT2, SLC39A8, RNF8, LAMC1, BAALC, TNFAIP2, TFPI, FNBP1L, SCN9A, GUCY1B1, DNMT3B, ATP9A, CCNB1IP1, GNA15, PROS1, DLG4, ACOT11, TRIM58, BEX3, GYG2, ZSCAN31, MPO, PAICS, CLGN, H1-0, PRSS1, PYGL, PLEKHA5, PRKAR2B, ROBO1, GLCE, SERPINI2, NME1, PPP2R3A, ASB9, HTR1F, NPTX2, NYNRIN, MLLT3, PLOD2, PLK2, NR4A3, NEDD4, KDM5B, FARP1, SOX4, FAM234B, STT3A, TM4SF1, EGLN3, NOTCH1, FANCF, IL12RB2, TOX, DOK4, WASF1, HHEX, HOXA9, IGFBP7, CPA3, SCN3A, MYH10, H2AC18, TSPYL5, H2AC8, ETV5, HHAT, SH3BP4, CARMIL1, HLA-DRA, PLAG1, IGLL1, HSPA1B, GATM, BSPRY, FHL1, MPZL1, PLS1, GCSH, MEIS1, EXTL2, PGD, WDR5B, GPRASP3, SERPINI1, KLHL3, PTPRD, TARBP1, ADA, SERPINB6, NFE2L3, HSPB1, HBG1, LST1, ASAP2, PAWR, HPGD, CD244, CRYGD, RPP40, ITM2C, UNC13B, LHFPL2, ERLIN1, GSTM5, PLCXD1, PGAP1, GYPA, SUOX, SSBP2, NDN, HACD3, JUP, EHD2, GSTP1, TXNRD3, EPHB4, AGPAT5, POGLUT2, NENF, DDAH2, SPATS2, AHCY, SLC39A14, NME7, POLE2, STMN1, TGIF2, TRIP6, MYL6B, CRHBP, DLG5, PHLPP1, MYCT1, AKR1A1, SLC15A2, PHTF1, DBN1, BCAT1, IGF1R, SPINK2, BASP1, BCL11A, ATP1B1, SCHIP1, HLF, FADS1, MRPS28, ERLIN2, ATP8B4, MAP7, MPZL2, BST2, HBB, AASS, PRSS2, MN1, KIT, GABPB2, MRPS30, TNFSF4, GSTA4, PBX1, TSC22D1, ACACA, DDAH1, CXCL2, H1-3, CCDC6, ZKSCAN1, H4C5, ARHGAP22, TIMP3, ALDH1A1, PLXND1, PIGN, CACNB2, CFH, TCEAL4, LIMA1, TCEAL9, MPPED2, IMPA2, HSD17B8, AKR1C3, EGR3, H2AC11, DTL, H2AC7, MYO5C, DPPA4, ST3GAL6, TRPC1, F2R, SCARF1, AIF1, THNSL1, SLC35G2, NUDT11, ELMO1

Column: NIHMS761377-supplement-2.xlsx-Genesets_Danis_et_al1_16-Ezh2KO_Peak-associated_genes
Caption: compared to 660 peaks (corresponding to 259 genes) in the Ezh2D/D Cdkn2a−/− NRASQ61K cells (**Table S1**)
Genes (177): HOXA10, ELFN1, NKX2-5, UGT1A1, GBX1, APBB2, HJURP, CUX2, HYCC1, LBX1, LIPG, FOXF1, ZFYVE28, PRDM12, SRBD1, CAMK1D, MROH2A, TESC, COL12A1, PALD1, CRLF1, ADRA2A, HACD2, NKX2-3, OVOL2, TBX1, SMAD6, LINGO1, ADGRA3, WNT1, TCHH, TBX2, CD244, MID1, TOLLIP, MSI1, RNF220, FOXB2, PITX1, ITLN1, NEUROD2, MACROD1, NR5A2, NTN1, LHX6, HOXA11, CABP7, MNX1, MGAT3, CDX2, MDGA2, CDH22, EFNA3, BCKDHB, EN2, TMPRSS11E, SMO, PEAK1, WNT10B, HECTD2, CDKL4, KPNA1, WNT11, CHL1, LEMD1, SYT2, CDK5RAP2, NLGN1, OTP, FILIP1L, UFC1, GFRA1, CMSS1, EVX2, IGF2BP1, CASZ1, PAX2, DLX6, MDGA1, SP6, KCNJ4, EGFLAM, MLXIP, HEXB, DAB2IP, CRABP1, SULF2, UGT1A10, MAFA, DLGAP2, HMX3, UGT1A9, PRKG1, NPTX1, CASP8, KCTD16, NR2E1, EXOC6, TLX2, PISD, COL2A1, SP140, EPHA5, FGFR3, LHX9, NRXN2, IRAG2, IL7R, ABHD3, SRCIN1, PCNX2, BRWD1, LHX1, IL31RA, MRPS18C, RFX4, APOOL, GJC1, UNCX, ZC3H7A, LARS2, IMMP2L, HNRNPLL, MAML2, ELAVL3, LITAF, NOTUM, RAMP1, B4GALNT2, GATA2, HMX2, ORC2, PDGFB, ZIC2, FAM169A, IRX5, NKX1-2, SORCS1, DMRT3, DLX3, TRPM8, PCDH1, SDK1, SLC30A4, ZRANB2, CDK8, TMCC1, LMX1B, FBXW4, EIF4ENIF1, SIM2, SFI1, FYN, C1QTNF7, TAOK3, PAX6, PKP4, HELQ, RXFP2, SP110, KMT2E, HOXB9, HOXD10, HOXB8, OSR2, DNAJC6, EPN2, SOS2, UGT1A5, ADGRB2, BAHCC1, CHRM1, SPHK1, JARID2, ONECUT3, FOXI3, NKAIN3
